Paper: PMC3908668
Gene lists read by software from the paper's tables and supplementary files (Rummagene). Names were converted to human gene symbols, whatever the organism studied; row order is not kept.

Column: v1.xml-Table_2-Residue
Genes (6): KRT39, KRT72, KRT86, KRT27, KRT73, KRT79
